Source: Rummagene, which extracts columns of genes from supplementary tables. Genes are given as human symbols even where the study used another organism, and not in the table's order.

Genes (49): ABCF1, ACTR2, ACTR3, AKAP11, ALB, ARHGEF1, CAD, CCDC22, CDC42BPB, CGGBP1, CLCC1, CMIP, CNOT1, COG1, CSDE1, DNMT3A, DPYD, DUS2, EMSY, FGB, FLNB, GTF3C1, ILK, KAT6A, KIFC1, LRRC45, MAT2B, MDH2, ORC5, PAF1, PDCD4, PHKB, PPP3R1, PRMT9, RBL2, RNF169, SAFB, SAMHD1, SNRNP200, SNX9, STEEP1, STRAP, SUCLG2, TSLIG3A, TSLIG3B, VAV1, WASF2, ZMIZ1, ZNF14
Column: EMS178742-supplement-Proteomics_Table_2.pdf-174-ALKBH3

Genes (52): ALMS1, AP3M1, APOBEC3B, ATP6V1H, BAG5, CBLB, CEP70, DDX21, FAM76A, FBXW4, FRY, GCN1, GLUD1, GTPBP2, HDHD2, HK1, INF2, LIMS1, LRPPRC, LYST, MCM3AP, METTL9, MROH1, MTNAP1, MYO5A, NBAS, NEK6, NLE1, NMT1, NSUN5, NUDT2, NUMA1, OCIAD2, PALM2AKAP2, POLDIP3, PRKDC, PSMA6, PYCR3, RANGAP1, RASGRP2, RPP40, SERPINB9, SNX6, SPAG5, SYNE1, TBC1D2, TECR, TLN1, UBASH3B, UBE2Z, VARS1, YLPM1
Column: EMS178742-supplement-Proteomics_Table_2.pdf-177-HSP90AA1

Genes (52): ALG11, ATIC, ATM, BAZ2A, CAPN2, CEP128, CNN2, DTNB, EP300, EPRS1, GNAQ, GPD2, HNRNPUL1, ITGB2, KIF1B, KMT2B, LIG1, LSM4, LUC7L, LUC7L2, MCCC2, MED13, MYO1G, NIPBL, NUFIP2, PAXBP1, PIP4K2A, PIP4K2B, PLAA, POLG2, PPA2, PRMT9, PSMA4, PTPRC, RABGGTA, RNPEP, RWDD2B, SAMM50, SH3GLB2, SLFN5, SMARCC2, STRBP, SUN1, TBC1D5, TES, TFCP2, THNSL1, TREML1, U2AF2, UBR4, VAC14, ZNF850
Column: EMS178742-supplement-Proteomics_Table_2.pdf-181-ACTN1

Genes (52): AGAP2, AHNAK, ALDH1A1, AP1B1, AP2B1, AP2M1, APPL1, ATAD2B, CAPN7, CBX5, CCR7, CORO1A, CPSF2, CTPS1, DNM1L, DUSP7, EDC3, EIF3G, ELL, F8A3, GDI2, GLRX5, GOLGA1, HCFC1, IKBKG, IRF9, MED13L, MRI1, NAPRT, NLRX1, NUDCD1, NUP160, OSBPL9, PAPSS1, PDLIM2, PFKL, PIK3R6, PPIP5K2, PTPN7, RMP64, SELENOO, SLAIN2, SUMF2, SYNE1, TRIM41, TUFM, UBA6, VWF, WDSUB1, YWHAQ, ZNF800, ZNF830
Column: EMS178742-supplement-Proteomics_Table_2.pdf-182-MRPL10

Genes (51): ACOX1, AKAP13, ALOX12, ANP32E, ASMTL, ATP2A2, BAG6, CAPZB, CARD11, CELF1, CEP250, CRYL1, CSRP1, DCUN1D3, DOCK11, ERLIN2, FLAD1, GATM, GET3, GRK2, HEXIM2, HGS, HIRA, IQCB1, KDM1B, KTN1, LRRK2, LUC7L, LUC7L2, MAT2A, MPRIP, NARS1, NBAS, PDE5A, POLR1B, PPP1CA, RCC2, RHOA, RHOC, RNF213, ROCK2, RRP12, SMC1A, SPAG7, THBS1, TRIM65, TUFM, XRN1, ZC3H11A, ZNF217, ZNFX1
Column: EMS178742-supplement-Proteomics_Table_2.pdf-184-VARS

Genes (52): ACIN1, AKAP9, ALDH9A1, AP1G1, ARRB1, ASH2L, ATOX1, BRF1, CHEK2, COG4, CTSZ, DARS1, DIDO1, EPS15, EXOSC3, EXOSC8, GAK, GIPC3, IDH3A, INO80, INTS9, JOSD2, KYNU, LONP1, LRCH3, NSD1, NUDCD1, NUDT3, NUDT4, NUP155, PPP1R3D, PRKCD, PRKD2, PRPF19, PRRC2C, RAB3GAP1, RAPGEF1, RARS1, RPS11, RTCB, SAMD9L, SERPINB8, SERPINB9, SIT1, TBC1D14, TEP1, TRIM28, TXNRD1, TXNRD2, VCP, ZNF292, ZYX
Column: EMS178742-supplement-Proteomics_Table_2.pdf-187-BUB3

Genes (51): ACLY, ACTN1, AHNAK, ARFGAP2, ARHGAP45, ATM, ATXN7L3B, BCKDHB, CDKN2AIP, CHUK, CTSG, ESYT2, FHOD1, FLOT2, FPGT, GLS, GNAI3, GUSB, HCCS, HERC3, IFIT2, IPCEF1, KCMF1, LPP, MACF1, MARK3, MVB12B, MYO1D, OSBPL1A, PHF11, PHGDH, PPM1G, PRKDC, PTRH1, RAB37, RACK1, RGS3, SMARCAD1, SRSF3, SUGT1, TBC1D2, TCAF2, TOE1, TXNDC5, UBR1, ZC3H10, ZMIZ1, ZNF600, ZNF845, ZNFX1, ZW10
Column: EMS178742-supplement-Proteomics_Table_2.pdf-191-ZNF330

Genes (49): ACAT2, ACSL4, ACTR10, ALDH3A2, ARHGAP4, BOD1L1, CALCOCO1, CLP1, DDX59, DNAAF10, DUSP23, EEF1G, EIF2S2, ESD, FAH, FKBP8, FUBP3, GART, HAUS8, ILF2, IREB2, KLHL22, LANCL1, MAPKAPK2, MARS2, MED29, MTA2, MTG1, NSMCE2, PAK1IP1, PAPSS1, PDS5A, PHKB, PSMB8, PSMC5, RACK1, RAD18, RALGAPA2, RASA3, RDH14, SNRNP200, TIGAR, TMT1A, TREML1, TRIM32, TRNAU1AP, VPS13C, VPS39, ZNF837
Column: EMS178742-supplement-Proteomics_Table_2.pdf-193-SYNE1

Genes (52): ABAT, ACTL6A, ADNP, ANKLE2, AP2A2, ARHGAP30, ARMC6, DDX5, DET1, DLG4, EIF2AK4, EIF4G1, EIF4H, FBL, GPD2, GRK6, HEATR3, HECTD1, IPO13, KIF13B, L3MBTL3, LRCH3, MED17, MMS22L, MTOR, OGDH, PA2G4, PLEC, PPM1G, PRKDC, RAB7A, RAD50, RANBP2, RBCK1, RXRA, SEC24C, SP140, SP140L, STAT5B, THOC2, TRIM38, TTC27, TTN, UBR2, USP14, USP7, WDFY4, WDR26, WTAP, ZC3H7B, ZNHIT2, ZZEF1
Column: EMS178742-supplement-Proteomics_Table_2.pdf-194-CUL1

Genes (52): ACTL6A, ACTR2, ARFGEF1, ARFGEF2, ARRB2, BIRC2, CCDC88B, CDK2, CLIC1, DCTN2, EIF2S3, FBXO38, GLCCI1, GMEB1, GMEB2, GNA13, GPR17, IDH3A, IVD, KAT6B, KLC4, MRPL20, MSH3, NELFE, NUP35, OAS2, OGFR, OTUD6B, PDLIM7, PHGDH, PPP2R1A, PRPS1, RAB27B, RESF1, SEC23B, SLC15A4, SLFN5, TAOK1, TBC1D1, TBL2, THADA, THBS1, TLN1, TRAF3IP3, TXNRD2, UBR4, UQCRC2, USP8, WDR7, WNK1, XPA, ZNF189
Column: EMS178742-supplement-Proteomics_Table_2.pdf-195-SON

Genes (48): AGFG2, ASPH, ATP2A3, BAG5, CELF2, CPNE1, DCTN4, FRYL, GNB1, GNB4, INTS1, INTS11, KANSL1, LANCL1, LUC7L2, MACROD1, MEPCE, MFN2, MIB1, MRGBP, MYO1F, NPEPPS, NUP50, NXF1, PRPS1, PRPS2, PRPSAP1, QRICH1, RASSF1, RNF213, RNMT, RRAGA, RRM1, RUFY1, SETD1B, SQSTM1, TASOR, TBCD, TRRAP, TTLL12, TXN2, UBA2, UBE2Z, UBN1, USP19, VBP1, ZAP70, ZNF185
Column: EMS178742-supplement-Proteomics_Table_2.pdf-196-TAOK3

Genes (52): ABCF2, ACSF3, ACSL5, ADA2, ANXA1, ARHGAP6, CD4, CRBN, CSNK2A2, DOCK8, EIF5B, ENOSF1, FGD2, FIZ1, GGPS1, HDAC10, HELZ, HIVEP2, IAH1, L3MBTL2, MCM5, MSL3, NCK1, NOSIP, NRDC, NT5C2, NUDT6, PHKB, PPP3CB, PSMA1, RABGGTA, RAD21, RAVER1, RBM22, RFTN1, RNF40, RNH1, RPTOR, SAMM50, SEC61B, SETD2, SF3A3, SIPA1, SMC5, SMCHD1, TMED8, TRRAP, UBA1, UQCRC2, VPS13D, WAPL, WDR81
Column: EMS178742-supplement-Proteomics_Table_2.pdf-197-ARAP1

Genes (51): ACSL3, AKT1S1, ARHGEF6, ARPC1B, BOLA2B, CNST, DECR2, DEPDC5, DPYD, EEF2, EIF4A2, EMC8, ERP29, FLYWCH2, GNAI1, GNAI2, GNAI3, GTPBP1, HMG20B, IDH3A, JADE1, KIDINS220, MBOAT2, MRPL38, MSL3, NT5C3A, NTMT1, PARP14, PCYT1A, PFKL, PFN1, POLR2B, POR, PSMD3, PTK2B, RAB11FIP1, RSBN1, RXRA, RXRB, SMAD4, STIM2, SYNE3, TANGO6, TRAPPC11, TXNL1, USP10, USP24, ZFC3H1, ZNF302, ZNF512B, ZYX
Column: EMS178742-supplement-Proteomics_Table_2.pdf-198-PLEK

Genes (51): ALAD, ALG1, AMPD2, APOBEC3C, ARF5, ARPC2, BMS1, BOD1L1, CDK5, CHD3, CHD4, CKAP5, COPA, CORO1B, CTR9, CWC27, DLGAP4, DNAJC1, DOCK7, ETF1, FERRY3, FGR, FIG4, GOLGB1, GTF3A, IRF2BP1, IRF2BP2, IRF2BPL, LUZP1, MAST3, MRPS14, NAMPT, NSF, OAS2, PACS1, PLCG2, PRAM1, PRKCA, PRKCB, RPA1, SEPTIN11, TMEM201, TOP2A, TOP2B, TRAP1, TRAPPC8, TRMT1L, TSLIG3C, UBA2, VWF, WAPL
Column: EMS178742-supplement-Proteomics_Table_2.pdf-199-NCBP1

Genes (51): ACSS1, ACTL6A, ATP2A2, CERS5, CFAP20, CLIC3, CNTRL, CSNK1G2, CTSG, DDX20, DTX3L, EFTUD2, EIF4G1, FHL1, GPAT3, HECTD3, HSDL2, IKBKB, IRF8, JAK1, LARS1, LNPEP, LRRC58, MMAA, MTERF4, NAA60, NIPSNAP2, NRF1, PHF1, PLAA, PLEKHA3, PPP2R5D, PRKDC, RARS1, RBMXL1, RNH1, RPL5, RPN1, RPS15A, RPS27A, SAC3D1, SLFN5, SND1, SRRT, TBC1D22B, TMEM126A, TSSC4, USP8, USP9X, WDFY4, ZMYM3
Column: EMS178742-supplement-Proteomics_Table_2.pdf-200-SEPT10

Genes (52): ACTR10, ACTR3B, ADD3, AGK, ATAD2, ATAD2B, ATM, BMAL1, CCND3, CERS5, COPA, CORO1C, DDX24, DDX60, DMXL1, EFNB1, FCMR, FLII, GRK6, HMGB1, HMGCL, ITPR2, LRRK2, MAP2K6, MARCHF6, MYO5A, NPEPPS, NUMB, OAS3, PLCG2, PRPF3, PSMD1, PSMG1, PXK, PYCR2, RAD50, RMC1, RNF13, RNF169, RNF41, SART3, SDHA, SEC22A, SNRNP40, UMODL1, URI1, USP15, XPC, XPO5, ZC3HAV1, ZMYM3, ZNF22
Column: EMS178742-supplement-Proteomics_Table_2.pdf-201-CTR9

Genes (51): AKAP9, AMBP, ANO6, CARD9, CDC42BPB, CNBP, CPNE3, CREBBP, DDOST, DIP2A, DNAJA4, DNPEP, DOCK11, DOP1A, EHHADH, ESPL1, ETF1, FARSB, FBXW2, FTO, GTF2B, IARS1, IMMP1L, INTS3, IPO7, KIF13B, KMT2D, L2HGDH, LRRC47, MYCBP2, MYO9B, NBEAL2, NELFCD, NFATC1, NR2C2, OAS3, ORC5, POLD1, PRMT1, PSMD1, RNF213, SPTLC1, SRC, TBXAS1, TLN1, TSC22D2, USP28, VCP, VPS13C, ZDHHC18, ZMYM2
Column: EMS178742-supplement-Proteomics_Table_2.pdf-203-PGM2L1

Genes (51): ADAR, ADH5, AKAP11, ARRB2, ASCC3, ATP6V1A, CENPV, CIP2A, CNTRL, DAZAP1, DNAJC11, ELP5, GCOM1, GEMIN5, HMCES, HMGCL, HNRNPU, HTT, IMPACT, IVNS1ABP, KDM2A, KDM3A, KRI1, LENG9, LIMD2, LTA4H, MTHFD1, NLRC3, OPTN, PARP10, PCBD2, PDF, PFKP, PHF10, PHGDH, PPL, PPM1G, QKI, RAP1GAP2, RCC2, RFC3, RNH1, RPS12, RPS3A, SEC23A, STRN, TRMT1L, UBASH3A, UPP1, USP47, WDR81
Column: EMS178742-supplement-Proteomics_Table_2.pdf-207-DOK3

Genes (51): AKAP11, ANXA6, ARID2, ATG2B, C3orf38, CNBP, CPSF3, DENND2C, DHX32, EIF3D, ETFDH, FBP1, FBXO11, FLNA, GSK3A, GSK3B, HCFC2, HCK, LRWD1, MICALL2, NBEAL2, NTPCR, PCK2, PLCE1, PLCL2, PLEC, PLEKHA2, PRKCB, PRKDC, PSME4, PYGO2, RASAL3, RECQL, RIPOR1, RPL10A, RPS27A, SAMD9, SARS2, SETDB1, TAPBP, TARBP2, TCEAL3, TOP2A, UBN1, UBR3, UBR4, UPP1, UTRN, XRN1, ZFR, ZNF644
Column: EMS178742-supplement-Proteomics_Table_2.pdf-212-RPP25

Genes (50): AMPD2, ASAP2, BCL11B, BPTF, BRD8, CAD, CAPNS1, CAST, COG5, CS, DDX46, DGKQ, DHX34, DNMT1, DQX1, ELMO1, FBXW11, GDI2, GSPT1, HDAC7, HINT1, IGHMBP2, IRAG2, ITPR2, KLHDC3, MDN1, MLLT1, MTCH2, MYLK, NFKBIB, NGLY1, NIPBL, OSGEPL1, PIK3CB, PML, POGZ, PPBP, PPIG, PYGB, RAB3GAP1, RBM12B, RIN3, RRP12, SEPTIN6, SLFN5, SMC2, TANGO6, THOC6, TPR, ZC3HAV1
Column: EMS178742-supplement-Proteomics_Table_2.pdf-213-DHX15

Genes (50): ACTR1A, ACTR1B, ANXA5, ARHGAP25, ARMC10, ATF2, ATRIP, BLTP3B, BRAF, C8orf82, CAP1, CCNH, CHD3, CORO1C, CXXC1, DENND6A, DNMT1, ERO1A, EXOSC1, FNDC3B, FRG1, FXR1, GABPB1, HDAC1, HSPD1, IMPA1, IRAK4, MACF1, NDUFS6, NUP205, OLA1, PARN, PGP, PIK3R5, POLR1A, PPM1F, PTGR3, PTPN2, RAB7A, RHOG, RSRC2, SMCHD1, SRBD1, SRR, SYNE1, TARDBP, TRAPPC10, TTC33, XAB2, ZC3H7A
Column: EMS178742-supplement-Proteomics_Table_2.pdf-214-ATM

Genes (51): ACD, ACSS2, AP5Z1, BOLA1, CCT4, CCZ1B, COPA, CRNKL1, DCXR, DDX28, DNAJA1, EPRS1, EPX, FBXO30, FLNA, GLB1, H3-3B, HAUS6, HEATR5A, KYAT3, MAP1S, MED20, MPO, MYOF, NAT1, NTMT1, NUP155, NUP160, PASK, PDK4, PIK3CD, PNPLA6, PPME1, PRKAR1B, PSIP1, RABGAP1L, RPL14, RSBN1, SLC15A4, SQOR, SYNE1, THOC2, TRAPPC11, TRIM25, UBR3, USP7, YDJC, ZBP1, ZMYND8, ZNF799, ZW10
Column: EMS178742-supplement-Proteomics_Table_2.pdf-215-GOLGA2

Genes (51): ACAP2, ACAP3, AIFM1, AMPD2, ARFGEF1, ASB8, BCLAF1, CCDC9, CNOT3, EPB41L2, FCSK, GBF1, GCN1, GFM1, HK2, HSPA1B, HYCC1, IL16, KMT2A, MAST4, MCU, MMS19, MRPL24, MYCBP2, NDUFS1, NLN, NUMB, PFAS, PHF5A, PLEC, PPP1R11, PRRC2B, PTK2B, RAB39A, RAB8B, RELB, RLF, RNH1, RNMT, RPS27A, SAE1, SCYL1, SLTM, SRP72, SRRM1, SYNE2, TPP2, TRMT61B, TXN2, UBASH3B, ZMYM3
Column: EMS178742-supplement-Proteomics_Table_2.pdf-216-AKR1A1

Genes (51): ACOT7, AGL, AGPS, ARAF, BANF1, BAZ1B, BLVRA, C3orf38, CAPNS1, COPS7A, CYFIP1, DDX19A, DDX19B, DHX9, DRG1, DTX3L, ECI1, FABP5, GART, GOLGB1, GSS, HK3, INF2, IQGAP1, IVNS1ABP, KANSL3, LANCL2, MIF, MYD88, NCF1, NT5C2, PEAK3, POP1, PRPS1, PRPS2, PTPN1, RABGAP1L, RFXAP, RHOT2, RUFY1, SBNO2, SCRN2, SDHC, SLFN14, SMARCC1, SMARCC2, SMYD5, UROS, WDR81, ZFP36, ZMIZ1
Column: EMS178742-supplement-Proteomics_Table_2.pdf-217-RAP1GDS1

Genes (50): ACSL4, ADI1, ALKBH5, ARCN1, ATP5PO, BLMH, CPSF2, CYLD, DDX1, DENND2C, DOCK2, EDC4, EPPK1, ERH, FAM120A, FLNB, GEMIN5, GPS1, GPX1, HMGB2, IBTK, IL17RA, KAT8, LTN1, MINDY3, NGLY1, NRDE2, PAPSS1, PARN, PHKB, PPP6R1, PPWD1, RABGGTA, RBM6, RNF126, RNF213, SH3BP5L, SPEN, SUN2, SUPT20H, SYNE2, TNFAIP3, TRIO, TRMT1, UBE4A, VPS13C, ZBTB14, ZNF48, ZNF563, ZYX
Column: EMS178742-supplement-Proteomics_Table_2.pdf-219-AP3M1

Genes (51): ACTB, AKAP9, AP1B1, AP2A2, AP2B1, CTNND1, CWF19L1, DNAJC13, FES, GSE1, GSR, GTF2E1, HSP90AA1, HSPA9, INPP4A, KDM5A, KLHDC3, LARP1, MYL9, NAIF1, NFX1, NUP153, OCIAD2, OGT, PARP14, PAXIP1, PBRM1, PDHA1, POR, PPIA, PPIAL4A, PSMA5, PYHIN1, RBM12, RNH1, ROCK1, ROCK2, RPAP1, RRP12, RTCB, SMARCA4, STAG2, SUPT16H, TBC1D1, TRANK1, TRIM38, UBL4A, USP31, VWA8, ZFYVE26, ZMYM4
Column: EMS178742-supplement-Proteomics_Table_2.pdf-220-WDR7

Genes (45): ADCY7, AGPS, ATXN10, BMS1, CARD6, CARMIL1, CBX5, CCNT2, DICER1, EARS2, EEIG1, IRF5, KAT6A, KPNB1, LIN37, LPXN, MANBA, MDN1, MRPL35, MYCBP2, NCOA5, NDUFS1, PAK1IP1, PPP1R35, RABGAP1, RAI1, RAPGEF1, RBBP5, RCSD1, RHOT1, SAV1, SERGEF, SGPP1, SMPD4, SQSTM1, SSC5D, TBL3, TDRD7, TRAPPC14, UBR1, USP24, USP40, VDAC2, VPS13C, ZNHIT6
Column: EMS178742-supplement-Proteomics_Table_2.pdf-222-GART

Genes (52): ACTN1, ACTN4, ALDH1B1, APOBEC3G, ATXN10, BANF1, BPNT1, CHMP1A, CMIP, CNKSR1, COG4, CSRP1, DCK, DOCK2, EHBP1L1, EIF3I, ERI3, FGFR1OP2, FLNB, GBF1, GNL3, GPATCH2, HADH, HNRNPR, INPP5D, IRAG2, ITPR1, LCMT1, MON2, MYO9B, NDUFV1, OLA1, PGK1, PPIG, PPP2R1A, PRPF4, PSMA6, PTPRC, RPP30, SAMHD1, SLC3A2, SLFN11, SYNCRIP, TARS2, TMT1A, TRAPPC9, TRIM65, TRMU, USP32, VWA5A, ZC3H13, ZWILCH
Column: EMS178742-supplement-Proteomics_Table_2.pdf-225-THBS1

Genes (52): ABCE1, ACAP2, ACP2, AFG3L2, AK2, AMMECR1, BTAF1, CAT, CEP135, CYBC1, DICER1, DSN1, ETHE1, FLNA, GALM, GBP2, GIGYF2, GRAP, GTF3C1, HABP4, HDLBP, HNRNPL, LGALSL, LIN7C, LONP1, MAST2, MATR3, MIOS, NCAPD3, NOC2L, NUP155, OGT, PAFAH1B3, PLCE1, PRKCD, PRKD2, PRKD3, PRPF4, PSMD4, PXN, RNF113A, RRAGA, SPTBN1, TBCD, THOP1, TMEM175, TOR1A, TPI1, USP34, VCL, ZC3H12A, ZMYM3
Column: EMS178742-supplement-Proteomics_Table_2.pdf-226-EIF5

Genes (52): ACAP1, ALOX12, ATXN3, C1orf174, CHD1, COPG1, DDB1, DDX19A, DGKA, DOCK8, ECH1, EFTUD2, EXOC1, EXOC2, FCF1, FMNL1, GNPAT, GTPBP1, HPS1, IFIH1, LHPP, LIMS1, LIMS2, LRPPRC, MED17, METTL16, MTG1, NARS1, NR2C2, NSUN2, OGFR, PCCB, PFAS, PI4KA, PLXND1, PRKDC, PRPF8, PTPRC, RABGGTA, RCBTB2, RGS19, RLF, SCAF11, SCML4, SDHA, SMARCAD1, SNRNP200, SNX29, TAF7, TES, TGFBI, UBE2D2
Column: EMS178742-supplement-Proteomics_Table_2.pdf-230-IDNK

Genes (52): ACAD8, ACBD5, ACTN4, ARFGAP3, ARHGEF6, CAPN1, CNST, CRIP1, DCTPP1, DHX9, DOP1B, GDPD1, GTF2A2, GTPBP6, HDAC1, HDAC2, HPS5, LSP1, MBNL1, MBNL2, MBNL3, MTPAP, MYCBP2, NANS, NOC3L, NSMCE1, NUBP1, PARP1, PDSS2, PFKFB3, PFKFB4, PMPCA, PPP2CA, PPP2CB, PRF1, RANBP9, RASA3, RBM22, RCHY1, RPS12, RPS8, RTCA, SMARCB1, SRP72, TRIM33, TRIP11, USP9Y, VAV3, WDR75, WWC3, ZC3HC1, ZMYND8
Column: EMS178742-supplement-Proteomics_Table_2.pdf-232-ATP6V0D1

Genes (52): ALDH5A1, ALOX5, APPL1, ASRGL1, BIRC6, BLTP2, BOLA2B, COPS3, CPT1A, CTBP1, CYLD, DESI1, DHX15, DIS3L2, DOCK8, DPH6, ELAC2, ETFDH, FASN, GART, GEMIN4, GFM2, HACL2, IPO4, IRAK3, IREB2, KDM1A, KMT2D, KRR1, LAPTM5, LHPP, MACF1, MIPEP, NABP2, PDIA5, PGK1, PHRF1, PNN, PPP2R1B, PPP6R1, PRF1, PTBP3, PTPN7, PTPRC, RPL24, SCYL1, SDE2, TBC1D2B, TRAF3IP3, UBA1, UBR1, UNC119B
Column: EMS178742-supplement-Proteomics_Table_2.pdf-234-BCL11B

Genes (51): AAR2, APAF1, AQP3, ATIC, ATP6V1A, BANF1, BBX, BLTP3B, CBLL1, CCM2, CYFIP1, DMXL1, DPF2, DPP4, FBP1, FPGT, HNRNPA0, IDH2, INO80, KAT6A, KAT6B, LYN, MCM5, MYO18A, NDUFV1, NLN, NMI, NOP56, PADI2, PDIA4, PGK1, PGM2, PIKFYVE, PPP4R1, PRKRA, PRPF8, QDPR, RAB10, RASGRP4, RNF150, RNF213, ROCK2, RPE, SMG8, SMS, SPCS2, SYNE2, TRAPPC11, TRIO, WDR33, XPC
Column: EMS178742-supplement-Proteomics_Table_2.pdf-235-DYNC1H1

Genes (51): ABCC1, ACAA1, ADAP1, ADH5, AGO1, AGO2, AGO3, ANKHD1, CERT1, COPB1, ECH1, ETHE1, GATAD2A, GMPR, GMPR2, HDGF, HIP1R, LPXN, MAVS, NEDD1, NLRC5, NUP85, OGT, PFKFB3, PFKFB4, PGK1, PPA1, PPIL4, PREP, PRKD2, PRKDC, PSMD10, RANBP2, RBM47, RCSD1, SEPHS1, SIRT7, SMG7, STX17, TMEM154, TOLLIP, TOMM40, TRAPPC10, TRAPPC9, TRIM27, TRIM58, TUBA1A, TUBA4A, USP39, UTP23, WDR1
Column: EMS178742-supplement-Proteomics_Table_2.pdf-237-PHF20

Genes (50): ACTR3B, AHCTF1, AKAP9, ANP32E, APEH, B3GNT5, BAZ2B, C14orf93, CAPN2, CASP10, CBX3, DOCK10, DOCK5, DPYD, DTWD2, DYNC1H1, EIF3B, EIF3I, EP400, EXOC5, FAAH, FLNA, GCC2, ITGA4, LAGE3, LAS1L, MBD1, MEFV, MTMR12, MUL1, NBN, PDLIM2, PLBD2, PNPLA6, PPIL3, RAN, RAVER1, RPUSD2, SASH1, SF3B3, SLFN5, SNAPC4, SURF6, TMLHE, TPMT, UQCRC1, USP47, USP48, YTHDC2, ZNF592
Column: EMS178742-supplement-Proteomics_Table_2.pdf-239-CNST

Genes (51): ABCE1, ABCF1, ACTR6, AGPS, AKR1B1, ARHGDIA, ATP2A2, ATP2A3, BRAT1, C9orf78, CALR, CBLB, CCT6A, CDK12, CDK13, DMXL2, DOCK8, ESS2, FLII, FLOT2, GRK2, GRK3, GSPT1, GSPT2, HEATR1, HK1, ILF3, MICAL1, MSL1, NCK1, NCK2, OCIAD2, OXCT1, PA2G4, PTPRC, RAB7A, RASA3, RBM17, RCC2, RHOG, RRP36, SART3, SKIC3, SMYD5, SND1, STX5, TCIRG1, THADA, TRIM56, VAMP7, ZFYVE26
Column: EMS178742-supplement-Proteomics_Table_2.pdf-240-HDAC3

Genes (51): AGL, ALDH9A1, ANKFY1, ANP32A, AP5M1, ARCN1, BABAM2, CAPRIN1, CHD6, COPA, CYLD, DAGLB, DDB1, DDX1, DIP2A, DOCK11, EIF2AK4, ERH, ERP44, FBXL18, GAPVD1, GBP5, GEMIN6, GNA13, HUWE1, IFI16, JAK1, MSH6, MYLK, NUP153, PHPT1, PLEC, PLEKHA2, POU2F2, RCAN3, RIT1, RNF13, SCAF1, SYMPK, TBC1D2, TBX21, TKT, TOMM40, UBR2, UQCRC1, USP14, USP3, VCP, VPS29, XAB2, ZDHHC6
Column: EMS178742-supplement-Proteomics_Table_2.pdf-241-HUWE1

Genes (52): ALKBH2, ANKHD1, ANKRD17, APEX1, ARFGEF1, ARFGEF2, ATPAF1, BRMS1, CETP, COPG1, CSDE1, CYP20A1, DDX50, DEF6, DFFA, DFFB, EIF2S3, ERO1A, ETHE1, FIBP, GPHN, GSTM2, HSP90AA1, IPO5, ITK, KRI1, MAP3K8, MAVS, MED23, MORC3, NEK9, NFKBIE, NMT2, NPC2, NUMB, PHIP, PSME1, RBM33, RBM39, RPSA, SP140, SP140L, SPTAN1, SPTLC2, STX12, TAP1, TMEM62, TRIM26, TRIM28, TXLNA, UBR4, ZC3H7A
Column: EMS178742-supplement-Proteomics_Table_2.pdf-242-UTP4

Genes (52): ABCE1, ADSS2, ALDOA, AMPD2, ANKRD50, AP2M1, BCAT2, BTK, CD4, CD93, CD99L2, CDC23, CNOT1, CSAD, CTU1, DNAJC11, DYSF, EIF5B, FAHD2B, GCSH, KCNAB2, MAEA, MCMBP, MED16, MRPS35, NANS, NISCH, NIT2, NONO, PIK3CD, POLR1A, PPIG, PPP6C, PREX1, PRKCQ, RAB1A, RAC1, RAC2, RASA2, RBM26, RHOA, RIN3, ROCK2, RSL1D1, RUVBL2, SFPQ, SNRNP200, SYNE1, TBC1D1, TRRAP, VPS13C, VPS35
Column: EMS178742-supplement-Proteomics_Table_2.pdf-243-CTR9

Genes (52): AARSD1, ABCE1, ABHD10, ACAA2, ANKMY2, APAF1, ARFGAP1, BMP2K, CDK9, COX20, DDB1, DRAM2, ECD, ECI2, EIF2S1, ENO1, ETFB, EXOSC4, FLNB, HCCS, HDLBP, KDM3B, LRRC8A, LYZ, LZTR1, MAP3K4, MAP7D3, MRPS30, NAGK, NAPA, PIK3CD, PIN4, PPP4C, PPP6C, PRPF18, PSMB10, PTPN1, PTPN11, PTPN23, RAB22A, RBL2, RIF1, SENP7, SKAP2, SOS2, STAG1, TCAF1, TRIM25, TTLL12, UBR5, XRCC5, ZMYM3
Column: EMS178742-supplement-Proteomics_Table_2.pdf-244-SYTL3

Genes (51): AGK, ANKHD1, APIP, ARID1A, ATE1, ATP13A1, ATP2B4, CACUL1, CAD, CENPH, CHD3, CHUK, CMIP, CYFIP1, DNMT1, EEF2, FBXO3, FKBP15, GBA2, GMIP, GSR, HCFC2, HDHD5, HP1BP3, HUWE1, LGALS12, MRPL53, MRPS11, MUS81, NANS, ODR4, PARP9, PITRM1, RAPGEF1, RFWD3, SAP30BP, SBF1, SDCCAG8, SLC15A4, SMAD4, SMG1, SREK1, SYNE2, TCP1, TRAPPC10, TRIM33, TSC2, TXNDC5, UBE3A, UNK, XPO6
Column: EMS178742-supplement-Proteomics_Table_2.pdf-245-SMCHD1

Genes (52): ACSL3, ALK, ANO6, APEX1, ASMTL, BCL11B, BTN3A3, BUB3, CARD19, CLMN, CTSH, CYLD, DDX41, DHX58, ECH1, EZH2, FABP5, FARSB, FHL1, FMNL2, GNB4, GPKOW, GRK6, HAT1, HERC4, ISCA2, ITK, JAK1, KANSL1, KMT5C, LCK, PDCD7, PGD, PHPT1, POLR2B, POP1, PRF1, PRPF8, PSMD9, PTPN1, R3HCC1, RABGEF1, RPP38, SDHA, SMCHD1, SNX30, SPATA20, TRAPPC9, URB2, UROD, USP4, ZSWIM8
Column: EMS178742-supplement-Proteomics_Table_2.pdf-249-SETDB1

Genes (52): ABI1, ACAT1, ADAR, APEX1, APPBP2, ARPC1A, ARPC1B, ATIC, ATM, CACNA2D2, CCT7, CNBP, DDX23, DNMT1, DPYSL2, ETHE1, EXD3, EXOSC9, FTL, GHDC, GORASP2, HNRNPA3, IARS2, IFIT3, KCNAB2, LEMD2, MRPL28, NOSIP, PIK3R4, PLRG1, PREX1, PSMA1, PSMA7, PTP4A2, PXN, RASSF4, RNF14, RNF213, SEPTIN1, SGTA, SMPD4, SPART, STXBP5, TAPBP, TATDN2, TEPSIN, TRIM3, UBE2L6, UPF1, WDR43, ZMYM2, ZNF316
Column: EMS178742-supplement-Proteomics_Table_2.pdf-250-RBBP5

Genes (52): ACIN1, ARFGAP3, ARHGEF7, ARPC5, ATP6V1A, CAP1, CHPT1, COTL1, DHX29, EEFSEC, ELANE, ENO1, FADD, FKBP2, GMDS, GSK3B, HADHA, INTS15, KDM1B, L2HGDH, LYST, MDN1, MESD, MTSS1, MYO9B, NAA25, NUP160, NXF1, PARP14, PCYT1A, PDLIM2, PLEC, PM20D2, PPP6R2, RAB28, RIPOR2, SAE1, SCRN3, SHPK, SKI, SRR, TECPR2, TFB2M, TFIP11, TNPO3, TXNRD1, UBR4, UTP20, VCL, XRCC5, ZFP62, ZNF331
Column: EMS178742-supplement-Proteomics_Table_2.pdf-253-PLCD1

Genes (52): ACADVL, ALDOA, ALDOC, ARHGAP35, BANP, BLMH, CCDC106, CMPK2, CPNE8, DHRS1, DMXL1, EED, ELP1, EPPK1, FCHO1, FLCN, HS3ST1, HUWE1, IFI16, MAP2K7, MAP4K1, MIS12, NADK, NLRC5, PCYOX1, PI4KA, PLPBP, PRKCQ, PRPF4, RAP1A, RBMS1, RNASEL, RNF213, RNH1, RUVBL1, SEC31A, SLAMF7, SUPV3L1, TAF9B, TAGLN2, TBL3, TES, THNSL1, TOMM34, TRAF6, TRMT2A, TXNRD1, UQCRC1, USP7, ZBTB11, ZC3H13, ZNF280C
Column: EMS178742-supplement-Proteomics_Table_2.pdf-255-CBX3

Genes (50): ACACA, AHCY, AKAP17A, ASTE1, BAHD1, BAZ1B, C2CD2L, CDC42, CDK6, CEP350, COQ4, CORO2A, CPOX, DTX3L, EEF1E1, ELMO1, ELMO2, EML4, ERO1A, EXOSC7, HCFC1, HELZ2, IDE, KMT2C, KMT2D, LHPP, LPP, MAP2K4, METAP1, MICALL1, MICALL2, MRPS14, NOL8, PECR, PELO, PGM2L1, PIK3R5, PRKDC, PTPRA, RABEP1, RNASEL, RPS2, SDHA, SLC66A3, TBCD, TDP1, TECPR1, VPS29, XRN2, ZNF101
Column: EMS178742-supplement-Proteomics_Table_2.pdf-257-ARHGAP24

Genes (52): ACACA, AK2, ALDH5A1, ARFGEF2, BDH1, BRF1, CARS1, CIRSR, COPG1, CUL3, DNAJC13, DUS3L, DYNLL1, EIF3I, EIF5, ERO1A, FSCN1, GAS7, GNPDA1, GPAM, GRWD1, HDHD3, HPS5, HUS1, INPP5D, LEMD3, MYSM1, NCOA7, NEK4, PARP14, PHPT1, PRF1, PRKCQ, PTPRC, RAB4A, RAE1, RANBP2, RIOK3, SEC24D, SIRT6, SPATA20, STK17B, TARS1, TATDN1, TLK2, TPI1, TYK2, UBR1, USP16, VDAC2, VHL, XPR1
Column: EMS178742-supplement-Proteomics_Table_2.pdf-258-NIPBL

Genes (52): ACSS1, ARHGAP30, ARRB2, ASCC3, BZW2, CHST14, COG5, CPSF6, CRACR2A, CTDP1, EIF3B, ESD, FASN, FBXL15, FLII, GAN, HIP1, HIP1R, KMT2B, KMT5B, MED16, METTL13, MSH2, MSH6, NANS, PPAT, PSMD1, PTPA, RAP2C, SEH1L, SF1, SLFN11, SYNE2, TARDBP, TEP1, TGM1, THAP12, TMEM209, TPRKB, TRMT1L, TUBGCP3, USP15, VPS8, WDR12, WDR20, WIPI1, ZMPSTE24, ZNF181, ZNF425, ZNF600, ZNF7, ZNF836
Column: EMS178742-supplement-Proteomics_Table_2.pdf-259-ARPC3

Genes (52): AFG3L2, AKR1C3, ALDOA, ANKRD17, ARHGAP45, ARL11, CAPN1, CEP164, COG6, CWF19L1, DDAH2, DFFA, EPRS1, GNAI2, GPHN, GSR, HDAC1, IL6R, IPO5, LDAH, MAP2K6, MRPL38, NSF, NUTF2, PDCL, PEX11B, PFAS, PIKFYVE, PNPLA8, PSMA6, RAB3D, RARA, RB1CC1, RCC2, RENBP, RNF213, RNGTT, RRAGA, SART3, SCLY, SMC1A, SMG8, SPG11, SPTBN1, TBL1XR1, TEP1, THUMPD1, TRAF2, TUBGCP6, WAS, ZNF451, ZNF830
Column: EMS178742-supplement-Proteomics_Table_2.pdf-261-CKAP5

Genes (52): ACAP2, ALG13, ARFGAP2, ARRB2, BLMH, BRAT1, BRPF1, CIAO2B, CLK1, CTBS, CTC1, DDX50, DDX51, EPRS1, ERCC3, FLOT1, GIMAP2, GOT2, GTPBP1, IARS2, INTS1, KBTBD2, LRBA, LTN1, MAP2K1, MLC1, MTHFD1, MTOR, NOL10, NSUN2, NT5DC1, NUBP1, OGDH, PI4KA, PRKCH, RESF1, RPS12, SNRPD2, SYNE1, SYTL4, TAP2, THOC2, TIAM1, TLR1, TPBGL, TRIM56, UBE2M, UROD, WDFY1, ZMYM2, ZNF280C, ZNF512B
Column: EMS178742-supplement-Proteomics_Table_2.pdf-262-AARS

Genes (51): AGFG1, AIMP1, ARHGAP21, BOD1L1, CCT7, CHFR, CRYZL1, CTCF, ELMO2, ENO1, ERAP2, FGD2, GOT2, GRHPR, GRK6, HCFC1, HERC4, IDH3A, ISG15, LAMP1, LRRK2, MARS2, MDH2, MRPL44, MSN, MXD1, OAS3, OSBPL9, PADI4, PDE3B, PHF12, PLPBP, PRKDC, RALGAPA2, RRN3, RTTN, RUVBL1, SAE1, SCYL3, SEC24C, SETD2, SIMC1, SIRT1, STXBP3, TNPO1, TSC1, UBE2A, UPF2, USP15, VCP, ZC3HAV1
Column: EMS178742-supplement-Proteomics_Table_2.pdf-263-EHMT2

Genes (50): AGL, AKAP8, ANKFY1, ASCC3, AXIN1, BCCIP, BOP1, BRIX1, CCDC91, DDX39A, DDX47, DNPEP, DPP9, DPYSL2, ECHDC2, EFTUD2, ELP2, ERP44, FAHD1, FBXL8, FKBP15, FRY, GNPAT, GSPT1, GSTCD, INTS13, KMT2E, LASP1, LGMN, LSM7, MACROD1, MED16, METAP1, MTPAP, MYBBP1A, NDUFV2, NELFCD, NLRC5, PASK, PGM2, PITPNB, PPIH, PRMT5, RIOX1, SRBD1, SRRD, TLN1, TOP1, TPI1, TRAF1
Column: EMS178742-supplement-Proteomics_Table_2.pdf-264-CASP9

Genes (51): ABCF2, ABITRAM, AKAP19, APOBEC3D, ATM, BIRC6, CAPN15, CASP2, CDC40, COPA, CYC1, DAGLB, DALRD3, DNAJC13, DNM1, EARS2, EEF2, GLOD4, GRIPAP1, GSDMD, JMJD1C, LRP1, NIBAN1, NUP98, OSBPL2, PAPSS1, PAX2, PBDC1, PDE3B, PRPS2, RINL, RNF31, RNH1, RPL30, SDHA, SENP7, SKI, SMARCC1, TATDN2, THOP1, TMEM68, TOMM70, TRIM24, TRIM4, TXNDC17, UBA52, UBE2Q1, USP48, UTRN, WDFY4, ZNF638
Column: EMS178742-supplement-Proteomics_Table_2.pdf-266-GHDC

Genes (49): ADRM1, APBA3, CASP8, CBLL1, CCT6A, CEBPD, CEP135, CFH, CHD2, CHUK, ECHS1, EIF3B, ELP3, ENO1, FRYL, GTF3C3, IFI16, INTS7, LAP3, MAU2, MAVS, MMS22L, MRPS2, MYCBP2, N4BP2, NAP1L4, NAXE, NCAPG2, NLRP1, NRAS, NUDCD3, NUMB, NUP85, NUTF2, PAPOLG, PNKP, PRG2, PSMA3, PUS7L, RELA, RPL8, SDE2, SDHA, SNX27, TOP2B, TPI1, TRAPPC6B, TYK2, ZNF609
Column: EMS178742-supplement-Proteomics_Table_2.pdf-267-AAK1

Genes (49): BIRC6, BRAT1, CDKAL1, CDR2, CEBPZ, DYNLT3, EFTUD2, FBXL3, FUBP3, GBP4, HDAC3, HUWE1, KIF1B, LIMS1, MBNL1, MBNL2, MMUT, NFKBIE, NFRKB, NUP188, NUP205, OGFOD3, PARP1, PDLIM5, PIN1, PPP1CA, PREX1, PXK, QRSL1, RAB18, RABGEF1, RB1CC1, RBBP7, RECQL, RGS2, RNF214, SEC14L1, SERPINB6, SERPINB8, SQSTM1, SYNE2, TMEM240, TNFAIP2, TREM1, TRIO, TUFM, UNC13D, VPS33B, VPS35L
Column: EMS178742-supplement-Proteomics_Table_2.pdf-269-ACADVL

Genes (51): ADSL, APAF1, ARPC1B, ASPHD2, CAPN7, CASP1, CCT8, CD5, CDC27, CLIC1, CPVL, CTR9, CWC22, DNAJB6, DNM2, DYNC1H1, EIF5B, EML3, EXOC5, HAUS8, IRF5, ITGAL, LANCL1, MCM4, MYBBP1A, MYOF, NAA25, NDUFA10, PIK3CD, PRF1, PRICKLE1, PTGES3, PXN, RABEP2, RANBP2, RBM4, RELCH, SNRPD3, SRC, SSH2, SZT2, TELO2, TGM2, THEM6, THEMIS, THOC6, TNPO1, TSR1, WDFY4, ZBTB9, ZNF174
Column: EMS178742-supplement-Proteomics_Table_2.pdf-270-SAMD9

Genes (49): ANKRD44, APMAP, APOBEC3C, APOL3, ARAF, ARHGAP30, CAD, CCT8, CLIP4, COQ8B, CTR9, CYFIP1, CYFIP2, DDX5, DDX6, DOK3, EIF2B4, EIF3CL, EML2, FARS2, FLNA, FUBP1, GIMAP8, GYG1, LPXN, MAST2, MAST4, MED1, MED25, MRPL35, MRPL46, MRPS30, MX1, PDLIM1, PHF6, POLR2A, SAMHD1, SEPTIN5, SKI, SMU1, SSB, SYTL1, TAF6, TBL2, TOR4A, TXNIP, VEZF1, ZC3HAV1, ZMYM2
Column: EMS178742-supplement-Proteomics_Table_2.pdf-271-STRIP1

Genes (48): ABHD16A, ACAT1, ACIN1, APBB1IP, BKGD, C9orf85, CNTRL, CRBN, CREBBP, DNAJC13, DOK3, EP300, FEN1, GAS7, IKZF1, ITCH, LIMS1, LRRC47, MAT2A, MNDA, NFKB2, PRKCH, RAC1, RHOG, RNF213, RPL37, SCLY, SDHB, SEPTIN9, SMPD4, SP1, SPTB, SPTBN1, SPTBN2, SRSF7, TERB1, TRANK1, TRIM21, UBOX5, VPS39, WWP2, ZAP70, ZBTB7A, ZNF22, ZNF414, ZNF574, ZNF740, ZYX
Column: EMS178742-supplement-Proteomics_Table_2.pdf-274-RASGRP4

Genes (53): ABHD16A, ACYP2, ADISSP, ARAP1, ARFGAP2, BKGD, CAPZA2, CCDC88C, CLTC, CTDSPL2, DAXX, DCTN4, DEF6, DOK1, EML3, EML4, EXOC5, FARSB, FGD3, FLAD1, HERC3, HMOX2, HNRNPA1, HSDL1, HSDL2, IL4I1, IRF2BP2, JAK1, LRRC47, MED19, MGST3, NEK7, NR4A1, PDLIM1, PID1, PLPBP, POLR2A, PRPF8, PSD4, PTGES2, RTN4, SLC66A3, SRC, TARBP1, TBL2, TOR4A, TYK2, UMPS, UVRAG, VDAC2, VPS37A, ZAP70, ZNF200
Column: EMS178742-supplement-Proteomics_Table_1.pdf-0-Unnamed_0

Genes (51): ALDH3A2, ALOX5, ANKIB1, BKGD, CARD11, COMMD4, COPA, COQ8B, CPT1A, DDA1, DUSP11, EIF2B4, EPRS1, FAM120A, FLNA, GALK1, GSTP1, HCLS1, HNRNPLL, IRS2, MIS18BP1, MRPL38, MTA2, MX1, NBEAL2, NEDD4, PANK4, PCK2, PDE5A, PES1, PNPO, PREP, PTER, PTGDS, RAD21, RPIA, SMURF2, SNRPD2, TPI1, TRERF1, TRIM21, TRRAP, TXN, UNC13D, VDAC2, WDFY4, ZBED1, ZNF22, ZNF512, ZNF512B, ZSWIM8
Column: EMS178742-supplement-Proteomics_Table_1.pdf-1-NLE1

Paper: PMC7614775 (part 3 of 6)
